Paper: PMC4399150
Gene lists read by software from the paper's tables and supplementary files (Rummagene). Names were converted to human gene symbols, whatever the organism studied; row order is not kept.

Column: 12885_2015_1195_MOESM2_ESM.docx-0-Gene
Genes (28): KDR CSF1R HNF1A APC CDKN2A NRAS ATM KIT ERBB4 BRAF SMAD4 ABL1 MET FBXW7 PDGFRA CTNNB1 JAK3 SMARCB1 PIK3CA FGFR1 PTPN11 TP53 NOTCH1 ERBB2 STK11 PTEN FGFR2 ALK
